Paper: PMC13807594
Source: Rummagene, which extracts columns of genes from supplementary tables. Genes are given as human symbols even where the study used another organism, and not in the table's order.

Column: v1.xml-Table_2-Gene
Genes (7): ITGB2, LDHB, S100A11, ALOX5AP, SOX4, GAPDH, S100A9
